Gene lists read by software from the paper's tables and supplementary files (Rummagene). Names were converted to human gene symbols, whatever the organism studied; row order is not kept.

Genes (8): ALK EGFR FGFR3 FGFR4 JAK1 KRAS PDGFRA RET
Column: br-22-03-01920.nxml-Table_I-A_NGS_analysis-OS_tumor_tissue

Paper: PMC11729137
